Paper: PMC10920196
Gene lists read by software from the paper's tables and supplementary files (Rummagene). Names were converted to human gene symbols, whatever the organism studied; row order is not kept.

Column: 41390_2023_Article_2864.nxml-Table_4-Gene_ID
Genes (9): SFRP1, FBLN5, FBXW7, RASSF5, MAP2K4, LIMK1, TGFBR1, GRB2, HOXA10

Column: 41390_2023_Article_2864.nxml-Table_4-Gene_names
Genes (9): USP46, LIMK1, RASSF5, MAP2K4, SFRP1, GRB2, FBXW7, FBLN5, HOXA10

Column: 41390_2023_Article_2864.nxml-Table_5-Gene_ID; 41390_2023_Article_2864.nxml-Table_5-Gene_names
Genes (10): B3GAT2, CBX1, CALM3, SFXN4, SFRP1, SNX11, GCA, BEX3, TMSB10, GOLM1
